Paper: PMC7599243
Source: Rummagene, which extracts columns of genes from supplementary tables. Genes are given as human symbols even where the study used another organism, and not in the table's order.

Column: 41598_2020_73770_MOESM2_ESM.docx-0-Mutation_Analysis_1
Caption: among 16 studies on GC, mostly the MAPK and PI3 pathways were analyzed in **2**  Supplementary Table 2
Genes (17): AKT2, APC, AXIN1, AXIN2, BRAF, CDKN2A, CTNNB1, HRAS, KRAS, NRAS, PIK3CA, PTCH1, PTEN, RHOA, SMO, STK11, TCF7L2

Column: 41598_2020_73770_MOESM3_ESM.docx-0-Mutation_Analysis_1
Caption: Supplementary Table 3
Genes (32): AKT1, APC, ATM, AXIN2, BRAF, BTRC, CCN6, CDKN2A, CTNNB1, EGFR, FBXW7, GNAS, KDR, KIT, KRAS, MAFB, MAP2K4, MET, NRAS, PDGFRA, PIK3CA, PIK3R1, PTEN, SMAD2, SMAD3, SMAD4, SRC, STK11, TCF4, TCF7L2, TTN, VHL

Column: 41598_2020_73770_MOESM6_ESM.docx-0-Mutation_Analysis_1
Caption: and cholangiocarcinoma. Different signaling pathways in these GI cancers are listed in supplementary Table **6**  Supplementary Table 6
Genes (25): ACVR2A, ADAMTS17, AJUBA, APC, ARID2, AXIN1, AXIN2, BMPR2, BOK, BRAF, BTN3A2, CDHR1, CTNNB1, EGFR, ERBB2, ERBB3, FBXW7, KRAS, MST1R, NRAS, PIK3CA, PTPN3, RSPH14, SMAD4, SOX9

Column: 41598_2020_73770_MOESM5_ESM.docx-0-Mutation_Analysis_1
Caption: to 92% and 2.7 to 12%, respectively. More data are shown in supplementary Table **5**  Supplementary Table 5
Genes (11): AKT1, AXIN1, BCLAF1, BRAF, FLG, GLI3, IRF6, KRAS, PIK3CA, RUNX3, SMAD4

Column: 41598_2020_73770_MOESM4_ESM.docx-0-Mutation_Analysis_1
Caption: search on liver cancer resulted in a total of 1056 hepatocellular carcinoma (HCC) and 17**4**  Supplementary Table 4
Genes (23): APC, ARID2, AXIN1, AXIN2, BICRA, BRAF, CAPRIN2, CTNNB1, FGGY, HDAC9, HRAS, JAK1, KLHL22, KRAS, NFE2L2, NOTCH1, NRAS, NYAP2, PIK3CA, RNF169, RUNX1, TRPC4AP, VCAM1
